Paper: PMC9869167
Source: Rummagene, which extracts columns of genes from supplementary tables. Genes are given as human symbols even where the study used another organism, and not in the table's order.

Column: fimmu-13-1050743.nxml--Gene
Caption: differentially expressed p-values of hub genes in GSE114007 and GSE168505 databases are listed in **Table 2**  Differentially expressed p-values of hub genes in the GSE114007 and GSE168505 databasesDTLEXO1NEK2CEP55CDC25CCDC45ECT2RRM2KIF23PLK1SHCBP1HMMRCENPKKIF15NUSAP1NCAPGTOP2ACLSPNCDK1KIF20ABUB1BCENPNNDC80UHRF1PLK4KIF4AUBE2TCDC20
Genes (28): ANLN, ARHGAP11A, ASPM, AURKA, AURKB, BIRC5, BUB1, CCNA2, CDCA8, CDKN3, CKAP2L, DEPDC1, ESCO2, EZH2, KIF14, KIF18A, KPNA2, MCM10, MELK, NUF2, PARPBP, PBK, PIMREG, PTTG1, SKA1, TTK, UBE2C, ZWINT

Column: fimmu-13-1050743.nxml--Gene_1
Genes (28): BUB1B, CDC20, CDC25C, CDC45, CDK1, CENPK, CENPN, CEP55, CLSPN, DTL, ECT2, EXO1, HMMR, KIF15, KIF20A, KIF23, KIF4A, NCAPG, NDC80, NEK2, NUSAP1, PLK1, PLK4, RRM2, SHCBP1, TOP2A, UBE2T, UHRF1
